Gene lists read by software from the paper's tables and supplementary files (Rummagene). Names were converted to human gene symbols, whatever the organism studied; row order is not kept.

Genes (225): ABL2, ACP1, AGPAT5, ALDH18A1, ALDH1A3, ANLN, ANP32B, ANP32E, API5, APP, ARMC10, ASF1B, ASPH, ATF2, ATG16L1, ATP5MC3, AZIN1, B4GALT6, BCAT1, BIRC3, BMAL2, BUB1, BUB1B, BZW1, C12orf75, C1D, C4orf46, CASP8AP2, CAV1, CBX5, CD44, CDCA2, CDCA7, CDCA7L, CDCA8, CDK1, CDK6, CEMIP2, CENPE, CGGBP1, CKAP2, CKLF, CKS1B, CLDND1, CPNE1, CPSF4, CSDE1, CTNND1, CTSB, CUL2, CYRIB, DAZAP2, DEK, DEPDC1B, DIAPH1, DNAJC19, DUSP5, DUT, DYNLT3, EIF4G2, ELAVL2, ELOVL5, ETS2, ETV5, EXO1, EXOSC9, FBXL5, FBXO5, FBXO9, FKBP1A, FKBP5, FOSL1, FOXP1, FUS, GALNT13, GMNN, GPR176, H1-0, H2AZ1, H4C6, HDGF, HHEX, HMGB1, HMGN3, HNRNPC, HNRNPDL, HNRNPF, HSPE1, ILF3, ISCU, JADE1, KIF23, KIF2A, KNSTRN, KRIT1, LANCL1, LARP4, LDHA, LRP8, LRRFIP2, LSM5, LYPD6, MAD2L1, MAGEA10, MANF, MATR3, MBNL1, MCFD2, MCM2, MCMBP, MME, MORF4L2, MT1E, MT2A, MTF2, MTFR1L, MYADM, MYBL1, MYL12B, MZT1, NAV3, NCOA4, NEDD1, NEIL3, NEK4, NETO2, NPAS2, NPM1, NRP2, NSD2, NT5C3A, NUDCD2, NUF2, NUSAP1, ODC1, OPA1, ORC4, OSBPL9, OXR1, PABIR2, PALM2AKAP2, PCBP2, PEDS1, PEX2, PGAM5, PICALM, PIP5K1A, PLAG1, PLK4, POLR3G, PPP6R3, PRELID3B, PRKAR2B, PRTFDC1, PSMC3IP, PTMA, PTPN2, PTPN22, PYURF, RAB27A, RAD51AP1, RBIS, RCC1, RECQL, RELA, RFC1, RIF1, RNF182, RNF7, RO60, RPIA, RPLP0, RUMY1, S100A2, S1PR1, SACK1D, SAPCD2, SCLY, SCML1, SCRN1, SERBP1, SERPINB2, SET, SH3GLB1, SHMT2, SKA3, SLC38A1, SLC39A14, SLC43A3, SLC7A11, SLC7A5, SNRPB, SNX5, SPATS2L, SPDL1, SPOP, SSR3, SSX2IP, TCEAL9, TEX30, THUMPD3, TIMP3, TIPIN, TM2D2, TM4SF1, TMEM64, TMPO, TMX2, TMX3, TOP2A, TRAPPC13, TRIP13, TXN, TYW3, UBALD2, UBE2D2, UGDH, VEGFA, WASF1, WWTR1, YWHAZ, ZNF26, ZNF367, ZNF638, ZWINT
Column: ncomms13418-s7.xlsx-A_CPEB4_targets_with_CPEs-Supplementary_Data_4_CPE-containing_transcripts_identified_as_CPEB4_targets_by_RIP-Seq_in_SK-Mel-103_melanoma_cells
Caption: Supplementary Data 4CPE-containing transcripts identified as CPEB4 targets by RIP-Seq in SK-Mel-103 melanoma cells. (Tab A) Genes with bona fide CPE sites in 3'UTR and directly recognized by CPEB4 as defined by RIP-Seq. The Top 10 functionally-enriched gene functions identified by iPA for these genes are listed and described in Tab B. (Tab C) iPA-identified enriched functions grouped by categories. (Tab D) all gene clusters identified by iPA as significantly enriched in the CPE-expressing genes bound to CPEB4 in SK-Mel-103 melanoma cells, with the corresponding GO accession numbers, p values and gene names

Paper: PMC5120223
